Paper: PMC6281424
Source: Rummagene, which extracts columns of genes from supplementary tables. Genes are given as human symbols even where the study used another organism, and not in the table's order.

Column: oncotarget-09-36137.nxml--ID
Caption: be explained by the occurrence of heterogeneous methylated epialleles as recently demonstrated for the PLA**2**  Summerized data received from the analysis of pooled serum samples from healthy individuals (C1-C7) and patients with prostate cancer (P1-P7) using methylation-sensitive high-resolution melt (MS-HRM) analysis, digital droplet PCR (ddPCR) alone, unbiased pre-amplification (UBPA)-ddPCR and optimized bias-based pre-amplification (OBBPA)-ddPCRC1C2C3C4C5C6C7P1P2P3P4P5P6P7
Genes (8): C5, C7, C2, C4A, SLC10A4, C3, C6, SLC10A7
